Paper: PMC3580835
Source: Rummagene, which extracts columns of genes from supplementary tables. Genes are given as human symbols even where the study used another organism, and not in the table's order.

Column: v1.xml-Table_2-Unnamed_5
Genes (7): TOX2, C1QTNF7, SELPLG, PDE10A, ERCC4, ARHGAP22, NOAZFP
